Paper: PMC6367716 (part 21 of 23)
Gene lists read by software from the paper's tables and supplementary files (Rummagene). Names were converted to human gene symbols, whatever the organism studied; row order is not kept.

Column: NIHMS1516330-supplement-8.xlsx-TvP_-_immune-Unnamed_0
Caption: anatomic sites, utilizing differential gene expression analysis (Figure 5; Experimental Procedures; Tables S5 and **S6**)
Genes (2494): A2ML1, AAMDC, AATF, ABCA12, ABCF1, ABHD17A, ABHD17B, ABHD3, ABI2, ABI3, ABL2, ACAA1, ACAA2, ACADVL, ACER3, ACOT7, ACOT9, ACP5, ACTB, ACTL6A, ACTN1, ACTR1A, ACTR1B, ACTR3, ACYP2, ADAMTS4, ADI1, ADIPOR1, ADISSP, ADK, ADRB2, ADSS2, AFF4, AFTPH, AGR3, AHCYL1, AHDC1, AHNAK, AHNAK2, AHR, AHSA1, AIF1, AIMP1, AIMP2, AIRIM, AKAP12, AKAP13, AKAP17A, AKAP9, AKIRIN1, AKIRIN2, AKR1A1, AKR1B10, AKR1C1, AKR7A2, ALDH3A1, ALDOA, ALKBH5, ALOX15B, ALOX5, ALOX5AP, AMD1, AMZ2, ANAPC11, ANK3, ANKHD1, ANKRD10, ANKRD11, ANKRD12, ANKRD22, ANKRD28, ANKRD37, ANP32B, ANXA1, ANXA11, ANXA2, ANXA5, ANXA6, ANXA8, ANXA8L1, AP2B1, AP2M1, AP3M2, AP3S1, APCDD1, APLP2, APMAP, APOC1, APOD, APOE, APOL6, APP, ARF1, ARF5, ARF6, ARHGAP10, ARHGAP11A, ARHGAP18, ARHGAP35, ARHGAP5, ARHGEF12, ARHGEF28, ARHGEF35, ARHGEF37, ARID4A, ARID4B, ARID5B, ARL2, ARL4A, ARL4C, ARL4D, ARL5B, ARL6IP4, ARL6IP5, ARL8B, ARLN, ARMCX1, ARMCX3, ARPC1A, ARPC2, ARPC3, ARPC4, ARPC5, ARRDC3, ASAH1, ASAP1, ASCL2, ASF1B, ASH1L, ASPA, ASPG, ASPH, ASPM, ATAD5, ATF3, ATF4, ATF5, ATF7, ATG101, ATG12, ATG2A, ATG3, ATG4B, ATOSA, ATOSB, ATOX1, ATP1A1, ATP1B1, ATP2B1, ATP2B4, ATP5F1E, ATP5MC2, ATP5MC3, ATP5ME, ATP5MF, ATP5MG, ATP5MJ, ATP5MK, ATP5PB, ATP5PD, ATP5PF, ATP6V0A1, ATP6V0D1, ATP6V0E1, ATP6V0E2, ATP6V1B2, ATP6V1E1, ATP6V1F, ATP6V1H, ATXN2, AURKB, AVPI1, AZIN1, B2M, B3GNT2, BACE2, BACH1, BAD, BAG1, BAIAP2, BAMBI, BANF1, BASP1, BAZ2A, BAZ2B, BBC3, BBLN, BCAM, BCAN, BCKDK, BCL2A1, BCL6, BCL7B, BEX2, BEX3, BHLHE40, BHLHE41, BID, BIRC2, BIRC5, BIRC6, BLCAP, BLOC1S1, BLOC1S4, BLOC1S6, BLVRA, BNC2, BNIP2, BNIP3, BNIP3L, BOLA3, BORCS6, BPTF, BRD10, BRD2, BRD4, BRI3BP, BRK1, BSDC1, BST2, BTF3, BTF3L4, BTG1, BTG2, BTG3, BUD23, BUD31, BZW2, C11orf58, C11orf96, C12orf57, C12orf75, C14orf119, C19orf33, C19orf53, C1D, C1QA, C1QB, C1QC, C1R, C1S, C1orf162, C1orf198, C1orf52, C1orf56, C2orf69, C5orf15, C6orf47, C8orf82, CA12, CA2, CACNB4, CACUL1, CALHM6, CALML3, CALR, CALU, CAMK1D, CAMK2G, CAMLG, CAMSAP2, CAPN3, CAPNS1, CAPZA1, CARD16, CARD19, CASP1, CASP4, CASP7, CAST, CAV1, CAV2, CBX3, CBX4, CCDC107, CCDC167, CCDC174, CCDC186, CCDC3, CCDC34, CCDC85B, CCL17, CCL19, CCL2, CCL27, CCL3, CCN1, CCNA2, CCNB1, CCNB1IP1, CCNB2, CCND2, CCND3, CCNH, CCNI, CCNL1, CCNL2, CCP110, CCPG1, CCSAP, CCT5, CCT6A, CD109, CD14, CD164, CD1A, CD1B, CD1C, CD207, CD24, CD36, CD37, CD40, CD52, CD53, CD55, CD58, CD59, CD63, CD68, CD69, CD81, CD83, CD9, CD99, CDA, CDC20, CDC42, CDC42BPA, CDC42EP1, CDC42EP3, CDC42EP4, CDCA2, CDCA3, CDCA7, CDH1, CDIPT, CDK1, CDK12, CDK13, CDKN1A, CDKN1B, CDKN2C, CDKN2D, CDKN3, CDV3, CEBPA, CEBPD, CELF1, CENPF, CENPM, CENPU, CENPW, CEP15, CEP350, CEP55, CERS2, CERS3, CERT1, CFAP20, CFAP36, CFAP410, CFD, CFL1, CGAS, CHAF1A, CHCHD1, CHCHD5, CHCHD7, CHD1, CHD2, CHD4, CHD7, CHL1, CHMP1B, CHMP2A, CHMP4A, CHP1, CHPF, CIAO2A, CIB1, CIMAP1B, CINP, CIRBP, CISD1, CISD3, CITED2, CKLF, CKMT1B, CKS1B, CKS2, CLCA2, CLDN7, CLDND1, CLEC10A, CLEC2B, CLEC7A, CLIC1, CLIC4, CLINT1, CLIP1, CLK1, CLK3, CLN6, CLN8, CLP1, CLTA, CLTB, CLU, CMC2, CMPK1, CMSS1, CNBP, CNDP2, CNFN, CNIH4, CNN2, CNOT6L, CNPY3, COA3, COA4, COA6, COBL, COL27A1, COL6A2, COMMD1, COMMD10, COMMD6, COMMD8, COMMD9, COMTD1, COPE, COPRS, COPS7A, COPS9, COPZ1, COQ9, CORO1B, CORO1C, COTL1, COX11, COX14, COX17, COX20, COX5A, COX5B, COX6A1, COX6B1, COX6C, COX7A2, COX7B, COX7C, COX8A, COXFA4, COXFA4L2, COXFA4L3, CPNE1, CPVL, CRABP1, CRABP2, CREB1, CREBBP, CREBL2, CREBRF, CREG1, CRIP1, CRIP2, CRIPT, CRK, CROT, CRY1, CRYAB, CRYBG3, CSDE1, CSF1R, CSF2RA, CSNK1D, CSNK1G3, CSRNP1, CSRP2, CST3, CST7, CSTA, CSTB, CSTF3, CTDNEP1, CTDSP2, CTNNBIP1, CTR9, CTSA, CTSB, CTSC, CTSF, CTSL, CTSS, CTSZ, CTTNBP2NL, CUTA, CWC15, CXADR, CXCL1, CXCL10, CXCL14, CXCL2, CXCL3, CXCL9, CXXC1, CYB561, CYB561A3, CYB5B, CYB5R1, CYBA, CYBB, CYBRD1, CYCS, CYGB, CYLD, CYP1B1, CYRIB, CYSLTR1, CYSTM1, CYTH1, CYTH3, CYTIP, DALRD3, DAP, DAPL1, DAPP1, DBI, DBNL, DBP, DCP1A, DCT, DCTN2, DDAH2, DDX17, DDX21, DDX24, DDX39B, DDX3X, DDX5, DDX54, DECR1, DEDD2, DEFB1, DENND2B, DENND2C, DEPDC1, DESI1, DEXI, DHRS4, DIAPH1, DIAPH3, DIPK2A, DLD, DLGAP4, DLGAP5, DLST, DMAC2L, DMKN, DNAAF2, DNAJA1, DNAJA4, DNAJB1, DNAJB6, DNAJB9, DNAJC1, DNAJC15, DNAJC4, DNAJC8, DNASE1L3, DNMT1, DNPH1, DOK4, DPH3, DPM2, DPP7, DPY30, DR1, DSC2, DSE, DSG3, DSTN, DTYMK, DUOXA1, DUSP1, DUSP10, DUSP14, DUSP2, DUSP22, DUSP7, DUT, DVL2, DYNC1H1, DYNC1I2, DYNC1LI2, DYNLL2, DYNLRB1, DYNLT1, E2F4, EAPP, EDF1, EEF1A1, EEF1D, EEF2, EEF2K, EFCAB14, EFEMP1, EFHD2, EFNA3, EGLN1, EGLN2, EGLN3, EGR3, EHD4, EHF, EI24, EIF1, EIF1AX, EIF2A, EIF2AK4, EIF2B4, EIF2D, EIF2S1, EIF2S2, EIF2S3, EIF3B, EIF3D, EIF3E, EIF3F, EIF3G, EIF3H, EIF3I, EIF3J, EIF3L, EIF4A1, EIF4A2, EIF4B, EIF4E2, EIF4EBP1, EIF4H, EIF5, ELF1, ELL, ELL2, ELOA, ELOB, ELOC, ELOVL1, ELP6, EMC10, EMC2, EMC6, EMG1, EMP1, EMP2, EMP3, ENO1, ENOSF1, ENSA, ENTPD1, ENY2, EP300, EPB41L2, EPCAM, EPHA2, EPHB3, EPN2, EPOP, EPPK1, EPS8, EPS8L2, EPSTI1, ERBB2, ERBIN, ERF, ERGIC3, ERH, ERICH1, ERLIN1, ERP29, ERRFI1, ESF1, ETF1, ETFDH, ETHE1, ETV5, EVA1C, EVI2B, EVPL, EXOC1, EXOC3, EXOSC3, EXT1, EZR, F3, FABP5, FAHD1, FAM110A, FAM110C, FAM13A, FAM162A, FAM174C, FAM25A, FAM3C, FAM53C, FAM89B, FARP1, FARP2, FARSB, FASTK, FASTKD2, FAT1, FAT2, FAU, FBL, FBRS, FBXL15, FBXO11, FBXO3, FBXO32, FBXO33, FBXO5, FBXO7, FBXW2, FBXW7, FCER1A, FCER1G, FCGBP, FCGR2A, FCGR2B, FCGRT, FDPS, FDX1, FER, FGFBP1, FGFBP2, FGFR1OP2, FGL2, FHL1, FHL2, FHL3, FILIP1L, FJX1, FKBP11, FKBP2, FKBP3, FKBP4, FKBP8, FKBPL, FMO1, FNBP1L, FOS, FOSB, FOSL2, FOXN3, FOXO3, FOXP1, FPR3, FRAT2, FRMD4B, FRMD6, FRYL, FRZB, FSAF1, FTH1, FUBP1, FUNDC2, FUOM, FUS, FXYD3, FYB1, FYN, FYRD1, G3BP2, GABARAPL2, GABPB1, GADD45A, GADD45B, GADD45GIP1, GAMT, GAPDH, GAS1, GAS2L1, GAS2L3, GATA3, GATAD2A, GATAD2B, GATB, GBP1, GBP2, GCA, GCLC, GCSH, GDE1, GDPD2, GET3, GFOD1, GGCT, GGH, GGNBP2, GGT6, GIGYF2, GIPC1, GJB2, GJB6, GLA, GLIPR1, GLMP, GLRX, GLTP, GLUD1, GLUL, GM2A, GMFG, GNA13, GNA15, GNAI1, GNAI2, GNAI3, GNAL, GNAS, GNB2, GNG11, GNG12, GNG5, GNL1, GOLGA4, GOLGB1, GPAA1, GPATCH4, GPBP1, GPM6B, GPN1, GPN3, GPNMB, GPR108, GPR137B, GPR15LG, GPR183, GPRC5C, GPT2, GPX1, GPX4, GRB2, GRHL1, GRINA, GRPEL1, GSDMC, GSK3B, GSKIP, GSN, GSPT1, GSTK1, GSTO1, GSTP1, GTF2A2, GTF2B, GTF2H5, GTF3A, GTF3C5, GTF3C6, GTSE1, GYG1, GZMA, GZMB, H1-10, H1-5, H2AC6, H2AJ, H2AX, H2AZ1, H2AZ2, H2BC11, H2BC21, H3-3B, H4C3, HACD2, HADHA, HAGH, HAPSTR1, HAUS1, HBEGF, HBP1, HBS1L, HCAR2, HCAR3, HCLS1, HCST, HDAC3, HDAC5, HDLBP, HEBP2, HECA, HERC6, HERPUD1, HES1, HES2, HES4, HEXIM1, HIBCH, HIF1A, HIGD1A, HIGD2A, HIKESHI, HINT1, HINT2, HIP1, HIPK1, HJURP, HLA-A, HLA-C, HLA-DMA, HLA-DPA1, HLA-DQA1, HLA-DQB2, HLA-DRA, HLA-F, HM13, HMCES, HMG20B, HMGN5, HMGXB3, HMMR, HMOX1, HMOX2, HNMT, HNRNPA0, HNRNPA1, HNRNPA1L2, HNRNPAB, HNRNPDL, HNRNPH2, HNRNPK, HNRNPU, HNRNPUL1, HOMER1, HOOK3, HOPX, HPGD, HPGDS, HR, HRH2, HSBP1, HSD17B10, HSD17B11, HSD17B8, HSF1, HSF2, HSP90B1, HSPA1A, HSPA2, HSPA6, HSPA8, HSPB1, HSPH1, HUWE1, HYCC1, IAH1, IARS1, ICAM3, ICE1, ID1, ID2, ID3, ID4, IDH2, IDH3G, IDI1, IDS, IER2, IER5, IFFO2, IFI16, IFI27, IFI27L2, IFI35, IFI44, IFI44L, IFI6, IFITM2, IFITM3, IFNAR1, IFNGR1, IFNGR2, IFRD1, IFRD2, IFT25, IFT57, IFT74, IGBP1, IGFBP3, IGSF6, IL13RA1, IL17RC, IL18, IL1B, IL1RN, IL20RA, IL34, IL36G, IL4I1, IL7R, IMMP2L, IMPDH2, ING1, ING2, INHBA, INO80C, INPP5K, INSIG1, INTS6, IP6K2, IPMK, IRF2, IRF2BP2, IRF2BPL, IRF4, IRF7, IRF9, IRX2, ISCA2, ISG15, ISG20, ISG20L2, ISOC1, ISOC2, ISY1, ITM2C, ITPRIPL2, ITSN2, IVNS1ABP, JADE1, JAML, JARID2, JMJD1C, JMJD6, JMY, JOSD1, JOSD2, JTB, JUN, JUNB, JUND, JUP, KAT6A, KCMF1, KCNJ2, KCNK6, KCTD20, KCTD5, KDM2A, KDM3A, KDM5A, KDM5B, KDM6B, KHDRBS1, KIAA1191, KIAA1217, KIDINS220, KIF1B, KIF21A, KIF2A, KIT, KLF10, KLF11, KLF13, KLF4, KLF5, KLF6, KLF9, KLHDC3, KLHL21, KLHL24, KLHL28, KLK10, KLK7, KMT2A, KMT2C, KMT2E, KNOP1, KPLCE, KPNA2, KPNA6, KPNB1, KRCC1, KRT1, KRT10, KRT14, KRT15, KRT16, KRT17, KRT18, KRT31, KRT5, KRT6A, KRT6B, KRT6C, KRT77, KRT80, KRTDAP, KXD1, KYNU, LAD1, LAGE3, LAMA5, LAMC2, LAMP1, LAMP3, LAMTOR2, LAMTOR5, LAP3, LAPTM4A, LARP1, LARP7, LASP1, LBH, LCP1, LDHA, LDHB, LDLR, LGALS1, LGALS2, LGALS3, LGALS3BP, LGALS7, LGI3, LGMN, LIMA1, LIMD2, LIPA, LITAF, LLPH, LMAN1, LMCD1, LMNA, LMNB1, LMO4, LNP1, LONRF1, LPGAT1, LRATD1, LRP10, LRR1, LRRC41, LRRC8A, LSAMP, LSM10, LSM3, LSM5, LSM6, LSM7, LSM8, LSP1, LSR, LSS, LST1, LTBP4, LTF, LUZP1, LY6D, LY6E, LYPLAL1, LYRM1, LYRM2, LYSMD2, LYZ, LZIC, MACF1, MACO1, MACROH2A1, MAD2L1, MAF1, MAFB, MAFF, MAFG, MAGOH, MAGOHB, MALSU1, MALT1, MAN1A2, MANF, MAP1LC3A, MAP1LC3B, MAP2K1, MAP2K3, MAP3K11, MAP3K13, MAP3K2, MAP3K8, MAP4, MAP7D1, MAP7D3, MAPK1, MAPK14, MAPK1IP1L, MAPKAPK2, MARCHF1, MARCKSL1, MAST4, MATN2, MAZ, MBD2, MBNL1, MBNL2, MBP, MCC, MCL1, MCOLN3, MCTS1, MEA1, MED10, MED11, MED15, MED26, MED30, MED8, MEGF9, MEIS2, MEPCE, MESD, METAP2, METTL17, METTL8, METTL9, MFSD1, MGAT1, MGST1, MGST2, MGST3, MIA, MIB2, MICOS10, MICOS13, MICU1, MID1IP1, MIDEAS, MIDN, MIEN1, MIMS2, MIS18BP1, MITD1, MITF, MKI67, MKKS, MKNK2, MKRN1, MLANA, MLEC, MLF1, MLF2, MLLT10, MLPH, MLXIP, MMP12, MMP17, MMP9, MNDA, MOAP1, MOB1A, MOB4, MORC3, MORF4L1, MOSPD3, MPC2, MPDU1, MPHOSPH6, MPP7, MPST, MPZL2, MRPL1, MRPL11, MRPL12, MRPL13, MRPL14, MRPL15, MRPL17, MRPL19, MRPL20, MRPL21, MRPL23, MRPL24, MRPL27, MRPL33, MRPL35, MRPL36, MRPL40, MRPL41, MRPL42, MRPL46, MRPL47, MRPL51, MRPL52, MRPL54, MRPL57, MRPS10, MRPS11, MRPS14, MRPS16, MRPS18C, MRPS21, MRPS22, MRPS23, MRPS33, MRPS5, MRPS7, MRTO4, MS4A6A, MSH6, MSI2, MSMO1, MSN, MT-ATP6, MT-CO2, MT-CO3, MT-CYB, MT-ND2, MT-ND5, MT-ND6, MT1E, MT2A, MTA3, MTCH1, MTCH2, MTDH, MTF2, MTHFD1L, MTIF2, MTIF3, MTLN, MTRES1, MTSS1, MTURN, MTX1, MVD, MX1, MXI1, MYADM, MYC, MYDGF, MYL12A, MYL12B, MYL6, MYL6B, MYO19, MYO1C, MYO1D, MYO6, MYO9A, MZT2A, N4BP2, N4BP2L1, N4BP2L2, NAA16, NAA38, NAA50, NAB1, NAB2, NACA, NAF1, NARF, NARS1, NASP, NBDY, NCAPG, NCBP2AS2, NCOR1, NDC80, NDEL1, NDFIP1, NDRG2, NDUFA1, NDUFA11, NDUFA12, NDUFA13, NDUFA2, NDUFA3, NDUFA6, NDUFA8, NDUFAB1, NDUFAF2, NDUFAF3, NDUFAF8, NDUFB1, NDUFB11, NDUFB2, NDUFB3, NDUFB4, NDUFB7, NDUFB9, NDUFC1, NDUFC2, NDUFS5, NDUFS6, NDUFS7, NDUFS8, NDUFV2, NDUFV3, NECTIN1, NECTIN2, NEDD8, NEDD9, NEIL2, NELFE, NEMF, NEU1, NFATC2IP, NFATC3, NFE2L2, NFKB1, NFKB2, NFKBIA, NFKBID, NFKBIE, NGDN, NHSL3, NIBAN2, NICOL1, NIN, NINJ1, NIPA2, NIPBL, NIT2, NKRF, NMB, NME1, NME3, NME4, NMI, NMRK1, NMT1, NMU, NOA1, NOAZFP, NOM1, NOP10, NOP14, NOP53, NOPCHAP1, NOTCH1, NPC2, NPIPB5, NPR3, NQO2, NR1D1, NR1H2, NR3C1, NR4A1, NR4A2, NR4A3, NRBF2, NRBP1, NRG1, NRP2, NSD3, NSFL1C, NSRP1, NTRK2, NUB1, NUBP1, NUCB2, NUCKS1, NUDCD2, NUDT1, NUDT4, NUF2, NUMA1, NUP107, NUP153, NUP37, NUP62, NUPR1, NUSAP1, NUTF2, NXF1, NXT1, OAS3, OAZ1, OAZ2, OCA2, ODC1, OGFRL1, OLFM1, OLFM2, ORC6, ORMDL2, ORMDL3, OS9, OSBP, OSBPL6, OSBPL8, OSER1, OST4, OTULIN, OTULINL, OVOL1, OXA1L, OXLD1, OXR1, OXSR1, P4HA1, PABPC1, PABPC4, PACSIN2, PAF1, PAFAH1B1, PAFAH1B2, PAMR1, PARK7, PARP14, PARP9, PATJ, PAXX, PBDC1, PCBD1, PCBP2, PCGF5, PCLAF, PCM1, PCSK1N, PCSK2, PCYT1A, PDCD10, PDCD11, PDCD2, PDCD5, PDCD7, PDCL3, PDGFA, PDIA4, PDIA6, PDK4, PDLIM2, PDPK1, PDXK, PDZK1IP1, PEA15, PEBP1, PELI1, PELO, PEPD, PER1, PER3, PERP, PET100, PFDN1, PFDN2, PFDN4, PFDN5, PFDN6, PFKL, PFKP, PGAM1, PGAP1, PGM1, PGP, PHACTR1, PHF11, PHF13, PHF20, PHF23, PHF3, PHLDA1, PHLDA2, PHPT1, PHYHIP, PI3, PIH1D1, PIK3IP1, PIM2, PIM3, PIN4, PIP5K1A, PITHD1, PKIB, PKP1, PLA2G12A, PLAAT4, PLAC9, PLAT, PLAU, PLAUR, PLD3, PLEK, PLEK2, PLEKHA3, PLEKHB2, PLEKHF1, PLGRKT, PLIN2, PLK2, PLK3, PLLP, PLP1, PLPP1, PLPPR4, PLSCR1, PLTP, PMEPA1, PNP, PNRC1, POGLUT1, POLE4, POLR1D, POLR2A, POLR2G, POLR2I, POLR2J3, POLR2L, POMP, POP4, POP5, POSTN, POU2F2, POU2F3, POU3F1, PPA1, PPCS, PPDPF, PPFIA3, PPFIBP1, PPIA, PPIB, PPID, PPIF, PPIH, PPIL3, PPIL4, PPL, PPM1A, PPM1B, PPM1D, PPME1, PPP1CA, PPP1CB, PPP1CC, PPP1R10, PPP1R12A, PPP1R13L, PPP1R14C, PPP1R15A, PPP1R15B, PPP2CA, PPP2R3A, PPP2R3C, PPP2R5A, PPP4R2, PPTC7, PRDX4, PRDX5, PRDX6, PRELP, PRKCB, PRKD2, PRMT2, PRNP, PRPF38A, PRPF38B, PRPF8, PRR13, PRR14, PRR7, PRRC2B, PRRG4, PRXL2C, PSAP, PSEN2, PSMA1, PSMA2, PSMA3, PSMA4, PSMA5, PSMA7, PSMB1, PSMB2, PSMB3, PSMB6, PSMB7, PSMB8, PSMB9, PSMC1, PSMC2, PSMC3, PSMD1, PSMD11, PSMD13, PSMD14, PSMD7, PSMD9, PSME1, PSME2, PSME3IP1, PSMG2, PTDSS1, PTEN, PTGER4, PTGES3, PTGS1, PTMS, PTOV1, PTP4A1, PTP4A2, PTPN1, PTPN12, PTPN2, PTPRA, PTPRC, PTPRE, PTPRK, PUS7L, PWP1, PYCARD, PYGL, PYM1, QPCT, QPRT, R3HDM2, RAB11FIP1, RAB13, RAB18, RAB1A, RAB21, RAB22A, RAB31, RAB34, RAB4A, RAB5A, RAB5C, RAB5IF, RAB6A, RABAC1, RABIF, RAC2, RACGAP1, RACK1, RAD23B, RAD51AP1, RAD9A, RALA, RALB, RALGAPA1, RALY, RAMAC, RAMP1, RAN, RANBP2, RAP1B, RAPGEF5, RAPGEFL1, RARS1, RASAL2, RASGEF1B, RASSF1, RB1, RB1CC1, RBBP6, RBCK1, RBFA, RBL2, RBM14, RBM23, RBM39, RBM42, RBM47, RBM5, RBMX2, RBP1, RBX1, RCAN1, RCN1, RCOR1, RECQL, REL, RER1, REST, RETREG1, RETREG2, REV3L, REX1BD, RFC4, RFX2, RGCC, RGL2, RGMB, RGS1, RGS2, RHEB, RHOC, RHOD, RHOG, RHOQ, RIC3, RILPL2, RIN2, RIPK2, RLF, RMND5A, RNASE6, RNASEH2A, RNASEH2C, RNASET2, RND3, RNF10, RNF11, RNF114, RNF126, RNF138, RNF139, RNF144B, RNF152, RNF168, RNF181, RNF187, RNF213, RNF24, RNF43, RNF5, RNF8, RNMT, RNPEP, RNPS1, RO60, ROCK1, ROMO1, RORA, RPA3, RPL10, RPL10A, RPL11, RPL12, RPL13, RPL13A, RPL14, RPL15, RPL17, RPL18, RPL18A, RPL19, RPL21, RPL22, RPL22L1, RPL23A, RPL26, RPL26L1, RPL27A, RPL28, RPL29, RPL3, RPL30, RPL31, RPL34, RPL35, RPL36, RPL36A, RPL37, RPL37A, RPL38, RPL39, RPL4, RPL5, RPL6, RPL7, RPL7A, RPL8, RPL9, RPLP0, RPLP2, RPN2, RPP38, RPS11, RPS12, RPS13, RPS14, RPS15, RPS15A, RPS16, RPS18, RPS19, RPS2, RPS20, RPS21, RPS25, RPS26, RPS27, RPS27A, RPS27L, RPS28, RPS29, RPS3, RPS3A, RPS4X, RPS4Y1, RPS5, RPS6, RPS7, RPS9, RPSA, RRAGD, RRBP1, RRM1, RRM2, RRP15, RRP7A, RSBN1, RSL1D1, RSL24D1, RSRC1, RSRC2, RSRP1, RTKN, RTN3, RTN4, RUFY3, RUNX1, RUNX3, RWDD1, RYBP, RYK, S100A10, S100A11, S100A13, S100A14, S100A16, S100A2, S100A6, S100A7, S100A7A, S100A8, S100A9, S100B, SAA1, SACK1D, SACK1H, SAMD8, SAMD9L, SAMHD1, SAMSN1, SAR1A, SARAF, SAT1, SBDS, SBNO1, SBSN, SCAF4, SCML1, SCPEP1, SCRG1, SDC2, SDCBP, SDCBP2, SDE2, SDF2L1, SDHAF2, SEC11A, SEC11C, SEC13, SEC61B, SEC61G, SEC63, SELENOH, SELENOK, SELENOM, SELENOS, SELENOT, SEMA4B, SENP6, SEPTIN1, SEPTIN10, SEPTIN4, SEPTIN6, SEPTIN7, SERF2, SERP1, SERPINA12, SERPINB1, SERPINB13, SERPINB2, SERPINB3, SERPINB4, SERPINB5, SERPINB6, SERPINB7, SERPINB9, SERPINE2, SERTAD1, SERTAD2, SERTAD3, SESN1, SETD2, SF1, SF3B1, SF3B6, SFPQ, SFT2D1, SFXN1, SGCE, SGK1, SGMS2, SH2D3A, SH3BGRL, SH3BGRL3, SH3BP2, SH3D19, SH3GLB2, SH3KBP1, SH3YL1, SHFL, SHISA5, SIAH2, SIL1, SIRAL2, SIRT2, SKA2, SKIL, SLA, SLAIN2, SLC10A3, SLC16A1, SLC18A2, SLC1A5, SLC24A5, SLC25A24, SLC25A25, SLC25A33, SLC25A36, SLC25A37, SLC25A39, SLC25A4, SLC25A6, SLC29A1, SLC2A1, SLC2A3, SLC30A1, SLC31A2, SLC35B2, SLC35E3, SLC35H1, SLC38A1, SLC38A2, SLC39A10, SLC39A7, SLC3A2, SLC44A1, SLC50A1, SLC66A3, SLC71A1, SLC7A8, SLCO3A1, SLCO4A1, SLIRP, SLPI, SLU7, SMAD1, SMAP2, SMARCC1, SMARCC2, SMC2, SMC5, SMCHD1, SMCO4, SMIM14, SMIM15, SMIM3, SMIM7, SNAI1, SNAPC2, SNCA, SNRNP25, SNRNP27, SNRNP35, SNRPB2, SNRPC, SNRPD1, SNRPD3, SNRPE, SNRPF, SNRPG, SNRPN, SNU13, SNX1, SNX17, SNX21, SNX27, SNX3, SNX6, SNX9, SOAT1, SOCS1, SOCS3, SOD2, SOD3, SORT1, SOX4, SOX6, SOX7, SOX9, SP100, SPAG9, SPART, SPC25, SPCS2, SPCS3, SPECC1, SPEN, SPI1, SPIN1, SPINK5, SPINT1, SPINT2, SPNS1, SPPL2A, SPRR1B, SPRR2A, SPRR2D, SPRR2E, SPSB3, SPTAN1, SPTY2D1, SQOR, SQSTM1, SRA1, SRGN, SRI, SRP14, SRPRB, SRSF10, SRSF2, SRSF3, SRSF8, SRSF9, SS18L2, SSB, SSBP1, SSH2, SSR3, SSR4, SSU72, ST14, ST3GAL6, STAM, STAP2, STAT1, STAU1, STEAP4, STIM2, STK17B, STK4, STMN1, STMP1, STOM, STRAP, STUB1, STX11, STX3, STX4, STXBP6, SUB1, SUCLG2, SULF2, SULT2B1, SUMF2, SUN1, SUPT5H, SUPT6H, SURF2, SUSD3, SVBP, SVIL, SWAP70, SYAP1, SYNCRIP, SYNE2, SYNGR2, SYT8, TACC1, TACSTD2, TAF1D, TAF3, TAF4B, TAF7, TAGLN2, TAX1BP1, TBC1D4, TBCA, TC2N, TCF7, TCN1, TCOF1, TCP1, TCTN3, TDG, TENM2, TENT5A, TENT5B, TERF2IP, TEX264, TFAP2A, TFAP2C, TFCP2L1, TGFB1, TGIF1, THAP2, THBD, THG1L, THOC7, THSD4, THUMPD2, THYN1, TIA1, TIMM10, TIMM13, TIMM44, TIMM50, TIMM8B, TIPARP, TIPRL, TJP1, TK1, TLE1, TLE3, TLE4, TLE5, TLK1, TLN1, TM4SF1, TMA16, TMA7, TMBIM4, TMCO1, TMED10, TMED5, TMEM106B, TMEM109, TMEM123, TMEM126A, TMEM141, TMEM14B, TMEM14C, TMEM154, TMEM167A, TMEM176B, TMEM183A, TMEM219, TMEM243, TMEM248, TMEM256, TMEM258, TMEM259, TMEM263, TMEM43, TMEM45A, TMEM50A, TMEM60, TMEM69, TMEM97, TMSB10, TMSB4X, TMUB1, TMX4, TNFAIP2, TNFAIP3, TNFAIP8, TNFRSF12A, TNFRSF1A, TNFSF10, TNIP1, TNIP3, TNKS2, TNPO1, TNRC6A, TNRC6B, TOB1, TOB2, TOGARAM1, TOMM20, TOMM40, TOP2A, TOP2B, TOPORS, TOR1AIP2, TOX4, TP53AIP1, TP53BP2, TPD52L1, TPGS1, TPI1, TPM2, TPM3, TPM4, TPMT, TPP1, TPPP3, TPRKB, TRAF4, TRAF7, TRAM1, TRAPPC1, TRAPPC4, TRAPPC6A, TRIB1, TRIB2, TRIM22, TRIM28, TRIM56, TRIM69, TRIP6, TRIR, TRMT112, TRMT13, TRMT6, TRNAU1AP, TROAP, TRPM4, TRUB2, TSC22D1, TSC22D2, TSC22D3, TSC22D4, TSEN34, TSLIG1, TSLIG3C, TSPAN13, TSPYL1, TSPYL2, TTC1, TTC3, TTC39C, TTF2, TUBA1B, TUBA1C, TUBB, TUBB2A, TUBG1, TUFM, TUFT1, TUSC2, TXN2, TXNDC17, TXNDC9, TXNIP, TYMP, TYMS, TYROBP, U2AF1, U2SURP, UAP1, UBA52, UBALD2, UBAP1, UBB, UBC, UBE2C, UBE2D1, UBE2D2, UBE2E1, UBE2E3, UBE2G1, UBE2H, UBE2L3, UBE2L6, UBE2N, UBE2S, UBE2T, UBE2V2, UBE2W, UBL3, UBL5, UBN1, UBR4, UBXN1, UBXN4, UPP1, UQCC2, UQCC3, UQCC4, UQCC5, UQCR10, UQCR11, UQCRQ, USE1, USF2, USP16, USP38, UTP11, UTP14A, UVRAG, UXT, VAMP2, VAMP5, VAMP8, VASP, VAV3, VBP1, VCF1, VCL, VDAC1, VGLL4, VIM, VMA21, VMP1, VNN1, VPS25, VPS29, VPS36, VPS37B, VPS51, VSIR, VSNL1, WAC, WARS1, WASF2, WBP2, WBP4, WDR1, WDR12, WDR47, WDR59, WEE1, WHAMM, WIPI2, WNK1, WNT10A, WNT7B, WSB1, XAF1, XBP1, XPC, XRCC6, YBX1, YBX3, YDJC, YPEL5, YTHDF2, YWHAE, YWHAZ, YY1, ZBED6, ZBTB1, ZBTB11, ZBTB16, ZBTB43, ZBTB7A, ZBTB7B, ZC3H12A, ZC3H12C, ZC3H15, ZC3H6, ZC3H8, ZCCHC9, ZDHHC12, ZEB2, ZFAND1, ZFAND2B, ZFAND5, ZFHX3, ZFP36, ZFP36L1, ZFP36L2, ZFTRAF1, ZFYVE16, ZMAT3, ZMYM5, ZNF106, ZNF165, ZNF22, ZNF263, ZNF277, ZNF296, ZNF331, ZNF33A, ZNF385A, ZNF394, ZNF503, ZNF57, ZNF574, ZNF580, ZNF581, ZNF593, ZNF622, ZNF638, ZNF652, ZNF703, ZNF706, ZNF721, ZNF750, ZNF791, ZNF800, ZNHIT1, ZNRD2, ZPR1, ZRANB1, ZRANB2, ZSWIM7, ZWINT

Column: NIHMS1516330-supplement-8.xlsx-FvS_-_Langerhans-Unnamed_0
Caption: anatomic sites, utilizing differential gene expression analysis (Figure 5; Experimental Procedures; Tables S5 and **S6**)
Genes (377): A1BG, ABI2, ACTG1, ADI1, AFTPH, AKIRIN2, AKR1C2, AMD1, ANGPTL2, ANXA5, ANXA6, APEX1, APOE, ARF5, ARL5B, ATF3, ATG101, ATP1B3, ATP2B1, ATP5F1E, ATP5MG, ATP5MJ, B3GNT2, BASP1, BBX, BCAP31, BCL2L11, BEX3, BNIP3, C1orf21, CA2, CALML3, CARD18, CCDC186, CCDC80, CD1B, CD1E, CD2, CD320, CD44, CD52, CD55, CD74, CDC42EP3, CFAP68, CHCHD10, CHURC1, CKB, CKLF, CKS2, CLEC2B, CMPK1, COMMD6, COPRS, COTL1, COX17, COX7A2L, COX7C, COXFA4, COXFA4L2, COXFA4L3, CREBL2, CREM, CSRP1, CST3, CST6, CST7, CSTB, CTSB, CYBA, CYSLTR1, CYSTM1, CYTIP, DAPP1, DBI, DCN, DCP1A, DCT, DDX3Y, DDX5, DEGS2, DNAJA1, DNAJB1, DNAJB11, DNAJB4, DNAJB6, DUSP1, DUSP10, EEF2, EIF1, EIF1AX, EIF1AY, EIF4A2, EIF4A3, EMD, ERBIN, ESF1, ETFB, FABP7, FAM107B, FAU, FCER1A, FCER1G, FCGBP, FCGR2B, FKBP11, FKBPL, FOSB, FPR3, FXYD5, G3BP2, GAPDH, GGA1, GJB2, GLIPR1, GLO1, GLRX, GLUL, GNG11, GPBP1, GPR183, GPX3, GSN, GSTM3, GTF2A2, GTF3C6, H2AZ1, H2BC15, H3-3B, HBEGF, HCST, HDIP1, HEXIM1, HLA-A, HLA-B, HLA-C, HLA-DPA1, HLA-DQA1, HLA-DQA2, HLA-DQB1, HLA-DQB2, HLA-DRB1, HLA-DRB5, HLA-E, HMGB2, HMGN3, HNRNPDL, HPGD, HPGDS, HR, HSP90AA1, HSP90AB1, HSP90B1, HSPA8, HSPB1, IDS, IFI27, IFI44, IFITM2, IFITM3, IFRD1, IGF2, IGFBP7, IGFL2, IL6R, ING2, JMJD1C, JMJD6, JPT1, JUND, KDSR, KIF3A, KLF4, KRT1, KRT10, KRT13, KRT14, KRT16, KRT17, KRT5, KRT6A, KRT6B, KRT6C, LAPTM4A, LDHA, LGALS1, LGALS2, LGALS7B, LIMS1, LPAR6, LSM8, MAP1LC3B, MAP2K3, MAP3K8, MAPRE1, MCL1, MEAF6, MED19, MFAP1, MLANA, MLF1, MT-CO3, MT-ND1, MT-ND2, MT-ND3, MYADM, MYO1C, NABP1, NACA, NDUFA13, NDUFB6, NENF, NEU1, NIT2, NOLC1, NPM1, NR4A1, NSA2, NUB1, NUDT2, NXF1, NXT1, OSER1, OST4, OSTC, PAQR4, PHYHIP, PKIB, PLAAT3, PLAAT4, PLEK2, PMEL, PPM1A, PRDX1, PXMP4, PYCARD, RAB11FIP1, RAB31, RAB32, RAB5IF, RABGGTB, RASGEF1B, RBP1, RCHY1, REX1BD, RGS1, RGS10, RLF, RPL11, RPL12, RPL19, RPL22, RPL23, RPL23A, RPL24, RPL26, RPL27, RPL27A, RPL28, RPL29, RPL30, RPL31, RPL32, RPL34, RPL35, RPL35A, RPL36, RPL36A, RPL36AL, RPL37, RPL37A, RPL38, RPL39, RPL41, RPL7, RPL7A, RPL9, RPLP2, RPS10, RPS11, RPS12, RPS15, RPS15A, RPS16, RPS17, RPS18, RPS2, RPS20, RPS21, RPS23, RPS24, RPS25, RPS27, RPS27A, RPS28, RPS29, RPS3A, RPS4X, RPS4Y1, RPS8, RPS9, RUNX3, S100A11, S100A2, S100A4, S100A6, S100A7, S100A8, S100A9, S100B, SELENBP1, SELENOM, SF3B5, SGTA, SH3YL1, SINHCAF, SKIL, SLC1A5, SLC25A5, SLC29A1, SLC31A2, SLC35F6, SLC4A7, SLC66A3, SMARCA5, SNX9, SOX15, SPRR2E, SPTY2D1, SQOR, SRGAP2C, SSBP2, SSR4, STK3, STMN1, SYNPO2, TAP1, TAX1BP3, TCF25, TERF2IP, THAP7, TIPARP, TLE4, TMBIM1, TMEM123, TMEM230, TMEM258, TMEM45A, TMEM70, TMSB10, TOB2, TOMM20, TOMM7, TOR1AIP2, TPT1, TRA2B, TRPM4, TSC22D1, TSC22D2, TSC22D3, TSPAN13, TSPO, TUBB6, TUT7, TXNL4A, TYRP1, UBA52, UBB, UBE2J1, UCP2, UQCRB, WFDC5, YBX1, YBX3, YTHDC2, ZFP36, ZNF296

Column: NIHMS1516330-supplement-8.xlsx-FvS_-_Dendritic-Unnamed_0
Caption: anatomic sites, utilizing differential gene expression analysis (Figure 5; Experimental Procedures; Tables S5 and **S6**)
Genes (107): AIF1L, ATP5F1E, B3GNT5, BLOC1S6, BNIPL, CARD18, CCL17, CD74, CEP170, CHI3L1, CHURC1, CKB, COX7C, COXFA4L2, CRCP, CST3, CST6, DCN, DNMT1, EGLN1, EIF4A3, EPS8, FABP7, GNAI2, GNAL, GNAQ, HLA-A, HLA-B, HLA-DQA1, HLA-DQA2, HLA-DRB1, HLA-DRB5, IGF2, IL34, KLF3, KPLCE, KRT13, KRT17, KRT19, LCP1, LGALS1, LPAR6, MLANA, MYCL, MYOF, OSBPL8, OSTM1, PFDN2, PIP5K1A, PITX2, PPT1, PRKDC, PTBP3, PTGER4, RAB11FIP1, RHOD, RPL19, RPL22, RPL23, RPL24, RPL27, RPL27A, RPL28, RPL29, RPL30, RPL31, RPL32, RPL35, RPL35A, RPL36, RPL37, RPL37A, RPL38, RPL39, RPL41, RPLP2, RPS11, RPS12, RPS15, RPS15A, RPS16, RPS17, RPS20, RPS21, RPS24, RPS25, RPS28, RPS4Y1, S100A8, S100A9, S100B, SAMD9, SETX, SMCHD1, SYNJ2BP, TET2, TIMM8A, TIPARP, TOMM7, TPT1, TRAM1, TYRP1, UBA52, UBL3, USO1, UTP6, WRN

Column: NIHMS1516330-supplement-8.xlsx-FvS_-_T_cells-Unnamed_0
Caption: anatomic sites, utilizing differential gene expression analysis (Figure 5; Experimental Procedures; Tables S5 and **S6**)
Genes (190): ABCF2, ADAM10, AFTPH, AK4, AKAP17A, ALOX5AP, ANKRD17, ANKRD50, ANTXR1, ANXA1, API5, APP, ARAP2, ARID1B, ARIH1, ARRDC4, ATM, B2M, BEX4, C1GALT1, CBX4, CCDC50, CD2, CD3D, CD52, CFAP251, CGGBP1, CHD3, CHD9, CLINT1, COPA, COQ10B, CST6, CYBRD1, DCN, DCT, DDIT3, DDX3Y, DDX5, DPP6, DPYSL2, ENAH, EPB41, ERG28, ERICH1, ETNK1, FARP1, FBLN1, FCER1G, FERMT1, GALNT3, GART, GCLC, GNL3, GTF2I, HCST, HECTD1, HLA-A, HLA-B, HSP90AB1, IDI1, IGFBP5, IL32, INIP, ITPR2, JARID2, KIT, KITLG, KLHL24, KLK10, KLK8, KRT13, KRT19, LGALS3, LGALS7B, LGMN, LRIG3, LRRC1, LTB4R2, MACF1, MAP7, MCC, MDN1, MFGE8, MKLN1, MORC4, MSH2, MT-ND6, NAA50, NABP1, NF1, NHSL3, NSD1, NUCLEOLIN, OCA2, ODR4, OTULIN, PAPOLA, PAPSS1, PAQR4, PGRMC2, PHF3, PIK3C3, PINX1, PITPNA, PLP1, PLP2, PNKP, PNPT1, PPP1R15B, PRCC, PRPF40A, PSME3, PTCD3, PYDC1, QPRT, RAD23B, RAMP1, RBM14, REL, RELCH, RLF, RND3, RNF39, RPL15, RPL28, RPL5, RPS6KB1, S100A10, S100A4, S100A6, S100A8, S100A9, SACK1B, SELENBP1, SENP6, SETX, SF3A1, SH3BGRL3, SKIC3, SKIL, SLC16A7, SMAD3, SMS, SMURF2, SOCS2, SPART, SPRY1, SPTBN2, SRSF4, SSBP2, ST6GALNAC2, STX16, SUCLG2, SVIL, SWAP70, TCERG1, TES, TFDP2, TFG, TMOD3, TMSB10, TNKS2, TOMM7, TOPBP1, TRIM33, TRIM44, TRIP11, TSR1, TYRP1, UBAP2, UBE2E2, UBE2V2, UBL5, UGCG, USP34, USP38, USP53, VIM, VPS13C, VPS13D, WDFY1, WNT3, ZBTB16, ZMAT3, ZNF146, ZNF277, ZNF638, ZNHIT6, ZZZ3
